Paper: PMC7668457
Source: Rummagene, which extracts columns of genes from supplementary tables. Genes are given as human symbols even where the study used another organism, and not in the table's order.

Column: CAC2-40-620-s003.xlsx-Sheet3-Supplementary_Table_S3_Associations_between_mutated_genes_and_clinicopathological_features_of_CRC_patients
Caption: Supporting information  Click here for additional data file
Genes (8): APC, AXIN2, MLH1, MSH2, MSH6, MUTYH, PMS2, STK11
